Paper: PMC12296466
Gene lists read by software from the paper's tables and supplementary files (Rummagene). Names were converted to human gene symbols, whatever the organism studied; row order is not kept.

Column: mmc1.docx-11-Fatty_acids
Genes (11): ATP5PF F10 F11 F12 F2 F3 F5 F7 F8 F9 MAMLD1
